Gene lists read by software from the paper's tables and supplementary files (Rummagene). Names were converted to human gene symbols, whatever the organism studied; row order is not kept.

Genes (316): VPS26B, VAMP3, AP1S1, RUFY3, STARD3, ADAM9, CHMP2A, VPS29, AGTRAP, TRIM14, GABARAPL1, MAP3K11, S100A10, COL4A2, SLC35F5, TMEM9, SNX1, APOE, SNX5, ANXA1, F2, TLE1, EFNB3, RNF122, CMTM7, NSMCE2, RAB2B, SULT1A3, STX6, HGFAC, PLP2, VPS11, GOSR1, MFGE8, POMP, SNX6, ZIC2, ECE1, ABHD13, ADGRL3, LGMN, JTB, HNRNPH3, RAB22A, SNX15, LDLR, TSKU, SLC35H1, SEZ6L2, MFSD1, SNX12, BAG2, ZDHHC2, LAMTOR1, STX7, HBB, BECN1, ABCE1, EPPK1, TMEM184B, SNX2, NKD2, LAMTOR5, C4A, SYNGR2, RAB5B, VPS26A, TNK2, TMEM184C, GAR1, BLOC1S2, NDFIP2, SLC35F2, SLC18B1, STEAP3, SNX3, SNAPIN, SNX8, ATP6V1D, TNFRSF21, ANKH, CMTM6, VPS39, WDR91, GJA1, RUFY2, ATP6V0A1, ATP6V0C, RABEP2, RNF11, VAMP2, L1CAM, KIF16B, TVP23C, CHMP1B, VTI1A, VPS35, STX8, ANPEP, VTA1, WASHC5, OSTM1, SLIT2, SCAMP3, DNAJB6, RABGEF1, APP, VPS45, SGCE, NDFIP1, ANKFY1, TF, WDR45B, NEO1, PIK3R4, TOM1, AP1S3, CD44, PRKCD, CTSV, NAPA, SNX4, FAT1, PAIP2, ATP8A1, KLF16, VPS33A, SNX16, VTN, HS6ST1, VPS18, RPRD2, STAM2, SFT2D2, LAMTOR2, CHMP4B, GAS1, RUFY1, PIP4P1, ANKRD27, STX10, NEFM, M6PR, RILPL1, YIPF6, TMEM100, RNASET2, CENPQ, SERPINE2, SLITRK5, VTI1B, RAB21, TMEM127, STAM, VPS16, RAB5A, NSF, ARL8B, LAMTOR3, PEG10, VAMP8, TGOLN2, PLEKHH3, CA2, TOLLIP, RABEP1, BORCS7, HS6ST2, RAB14, HOOK3, GGA2, SNX29, AKAP12, PI4K2A, LRP11, ATP11B, PHC2, SLC60A2, ALX1, SPG21, STX16, H2AZ2, PRTG, TMEM168, CLTB, UBL3, KXD1, APOC3, MREG, RHOC, VAMP7, COL5A1, CLCN7, RAB2A, STX12, PLEKHM3, SCAMP4, DAGLB, LAMP1, ZFP36L2, FAM234B, ABHD17A, SLC39A1, AP1M1, SH3D19, SCAMP2, ATP6V0D1, RAB4A, DENND11, SNX7, ATP6V1C1, F5, CCN3, TNFRSF10B, HPSE, NAPB, SPNS1, S100A11, TMEM98, IRS2, SNCG, HSPA13, ANOS1, SGMS2, PPT1, CHMP1A, BORCS8, SPRYD7, TMEM9B, C2CD4C, RPS27A, MAGEB2, C1orf52, ATP6V1B2, SLC9B2, TNC, VOPP1, CRIM1, TMEM185B, ADGRE5, BORCS5, COLEC12, NEFL, DRAM2, SCAMP1, HBA1, ABHD17B, NPDC1, GRIPAP1, TMEM230, EEA1, PHACTR4, KLF4, SDCBP, LTF, PIP4P2, ARSK, GFRA2, IST1, FYN, LSM6, PI4K2B, APOA1, PCSK7, NYAP1, ZDHHC20, SNX24, MRC2, PTK2, GAL, RAB7A, AP1AR, FBXO5, VAC14, VAMP4, DNAJC13, APLP2, CHMP2B, SNX9, TMEM59, ATP6V1G1, RAB5C, ZFYVE16, TNFRSF10D, ATP6V1A, ATP6V1H, SNAP29, ITM2C, SNX30, HGS, ATP6V1E1, ARL13B, SLC35F6, APOC1, CHMP3, NAPG, NEU1, KLHL13, RAB11FIP1, PSAP, CKAP2, BORCS6, TLE4, CDIP1, FSCN1, YTHDF3, TPD52L2, CHMP5, TGFBRAP1, ITM2B, ATP6V1F, WDFY1, TM9SF2, CTSB, IGF2R, CTSL
Column: 41467_2022_33881_MOESM6_ESM.xlsx-Enriched_proteins-List_of_the_enriched_proteins_log2_FC_1_0_p-value_0_02
Caption: endosomal states based on the identification of proteins linked with early, late, and recycling endosomes**3**  Supplementary Data 3

Genes (340): LDLR, TMEM184C, HGS, VTI1A, MRC2, RPS27A, IRS2, GOSR1, STAM, LAMTOR2, SULT1A3, ABHD17B, RILPL1, VAC14, SLC18B1, PSAP, RAB2A, NOLC1, APOC3, VPS45, LAMTOR5, VAMP7, UBAP2L, SCAMP2, HPSE, AP1S1, TNFRSF10B, TLE1, NDFIP2, SLC9B2, SNX9, HS6ST1, SNX6, AP1M1, AP1AR, VPS18, HGFAC, SNX8, SNX4, VAMP3, ITM2B, PIP4P2, PEG10, FAM3C, OSTM1, TNK2, SLC35H1, NKD2, UBL3, ZDHHC2, ZFYVE9, SPNS1, RAB14, RPRD2, SNX24, RAB5A, FBXO5, SCAMP4, RUFY2, GAR1, GFRA2, DNAJC13, ATP6V0C, ATP6V1G1, CKAP2, ZDHHC20, POMP, HSPA13, LSM6, FAM234B, PPT1, SNX3, VPS26B, ANKRD27, SLC60A2, TGFBRAP1, COL4A2, SLC35F2, PHACTR4, AKAP12, HBB, SDCBP, PLP2, ADAM9, ADAMTS1, SNX2, COLEC12, KLHL13, TMEM9B, SH3D19, IGF2R, BORCS6, VPS11, ATP6V1A, M6PR, LAMTOR3, NSMCE2, S100A11, SNX12, WDFY1, VPS16, STX7, SERPINE2, ZFYVE16, HS6ST2, RABEP1, ITM2C, APOC1, RAB2B, LMNA, CENPQ, VPS26A, WDR45B, CHMP1B, RABGEF1, CRIM1, SMPDL3A, RAB22A, TNFRSF21, PLEKHM3, LAMP1, TRIM14, HNRNPH3, ANOS1, STXBP5, CUEDC2, NEU1, RAB4A, NEFL, QKI, S100A10, STEAP3, LGMN, SLITRK5, EEA1, SNAP29, MAP3K11, CHMP1A, VPS35, TMEM168, ATP6V1D, CTSB, PIK3R4, TMEM184B, ATP6V0D1, STARD3, FLT4, SFT2D2, MAGEB2, ATP6V1F, ARL13B, PHC2, VAMP2, NEO1, VAMP8, SNX16, NAPG, GGA2, ANKFY1, VCAN, TPP1, SNX15, RAB4B, C2CD4C, RNF122, C4A, NSF, AGTRAP, KLF4, PCSK7, VAMP4, F2, CMTM7, TMEM98, EPPK1, TM9SF2, ANXA1, ATP6V0A1, NDFIP1, ATP11B, SNX1, S100A13, SGCE, NAPA, ATP8A1, STAM2, SLIT2, BECN1, RAB21, TMEM185B, ATP6V1H, YTHDF3, GAL, MFGE8, LAMTOR1, VTN, STX16, KIF16B, SCAMP3, RAB5B, YIPF6, PLEKHH3, VPS39, ARRB2, PLD3, TMEM9, BAG2, WASHC5, VPS29, LRIG3, SPG21, VOPP1, L1CAM, RNF11, LTF, AP1S3, BORCS7, NPDC1, ABHD17A, GAS1, KLF16, FOXO3, SPRYD7, JTB, STX8, RHOC, SNX5, SNX30, FSCN1, PRTG, TOLLIP, TSKU, DRAM2, CRTC2, TRAPPC11, SLC35F5, TMEM230, ADGRL3, NYAP1, HBA1, CA2, COL5A1, CMTM6, NEFM, RUFY1, WDR91, CLCN7, ATP6V1C1, TMEM100, MREG, STX6, SNX7, ECE1, TOM1, FYN, GABARAPL1, STX12, NAPB, TLE4, TVP23C, DNAJB6, PIP4P1, HOOK3, UBE2K, APOA1, DENND11, CTSV, GRIPAP1, SNAPIN, ATP6V1E1, FAT1, SNX29, TGOLN2, ARL8B, TNFRSF10D, TMEM127, H2AZ2, PI4K2A, CHMP4A, EFNB3, RAB5C, VTI1B, ANKH, STX10, PI4K2B, F5, RABEP2, VPS33A, CHMP4B, CHMP2B, TPD52L2, BORCS5, TF, APP, CHMP5, ABHD13, MFSD1, RNASET2, SLC39A1, ABCE1, SEZ6L2, ALX1, C1orf52, CSTF3, LRP11, ZFP36L2, SNCG, ZIC2, BORCS8, RAB7A, CDIP1, CTSL, ANPEP, DAGLB, TMEM59, ARSK, PAIP2, APLP2, CLTB, TNC, IST1, SCAMP1, APOE, PRKCD, GJA1, RAB11FIP1, KXD1, CHMP3, CHMP2A, VTA1, CD44, RUFY3, SGMS2, ATP6V1B2, RAB31, BLOC1S2, CCN3, SYNGR2, SLC35F6, PTK2
Column: 41467_2022_33881_MOESM6_ESM.xlsx-Manual_curation_of_localization-316_Enriched_proteins_from_Endo-IP
Caption: endosomal states based on the identification of proteins linked with early, late, and recycling endosomes**3**  Supplementary Data 3

Genes (67): SNX2, STAM2, VPS29, SYNGR2, SNX3, VPS39, ATP6V1D, ANKRD27, MRC2, AGTRAP, IGF2R, DNAJC13, SCAMP3, BLOC1S2, VPS26B, VAC14, BECN1, WDFY1, ECE1, SNX5, VPS11, ABHD17B, VPS33A, SNX4, WASHC5, VTI1B, STX7, ATP6V0A1, PI4K2A, ATP6V1E1, ATP6V1A, RAB4A, ATP6V0D1, LDLR, IST1, ANKFY1, PIK3R4, STX8, SFT2D2, SNX12, SEZ6L2, BORCS6, TGFBRAP1, BORCS7, BORCS5, CHMP1A, VPS18, SNX8, DAGLB, SCAMP2, SLC35F2, STX12, ATP6V1B2, VAMP8, SNAPIN, KXD1, AP1AR, APLP2, SLC60A2, HGS, VPS26A, VPS45, VPS35, VPS16, SNX6, STAM, TOLLIP
Column: 41467_2022_33881_MOESM6_ESM.xlsx-categorized-Categorized_enriched_proteins_log2_FC_1_0_p-value_0_02
Caption: endosomal states based on the identification of proteins linked with early, late, and recycling endosomes**3**  Supplementary Data 3

Genes (14): CTSL, LAMP1, PPT1, OSTM1, SPNS1, LAMTOR3, RNASET2, CLCN7, LAMTOR2, LAMTOR5, LAMTOR1, TMEM59, DRAM2, CTSB
Column: 41467_2022_33881_MOESM6_ESM.xlsx-categorized-Unnamed_1
Caption: endosomal states based on the identification of proteins linked with early, late, and recycling endosomes**3**  Supplementary Data 3

Genes (11): STEAP3, ARL13B, S100A10, CD44, L1CAM, FYN, SNX9, GAS1, FSCN1, RAB22A, ADGRE5
Column: 41467_2022_33881_MOESM6_ESM.xlsx-categorized-Unnamed_5
Caption: endosomal states based on the identification of proteins linked with early, late, and recycling endosomes**3**  Supplementary Data 3

Genes (93): HGS, DAGLB, PIK3R4, SNX8, SNX4, VPS18, VPS16, NDFIP1, PI4K2B, ATP6V0D1, SNX6, SYNGR2, LDLR, BLOC1S2, VPS26B, IGF2R, VAC14, ATP11B, VAMP7, SPG21, PI4K2A, SNX3, ATP6V1C1, MRC2, AGTRAP, VPS45, STX12, CHMP4B, STX6, ATP6V1A, VAMP2, SNX2, VPS29, TMEM9, RAB14, STAM2, VPS35, VPS26A, KIF16B, KXD1, ATP6V0A1, VAMP4, MFSD1, SNAPIN, NAPG, STAM, RAB4A, ANKFY1, ARL8B, SLC18B1, SNX12, RAB11FIP1, CHMP1B, CHMP1A, ATP6V1B2, VAMP8, ATP6V1G1, SFT2D2, IST1, SEZ6L2, STX8, VPS11, SCAMP1, AP1AR, PLEKHH3, ANKRD27, SCAMP2, VPS33A, WDFY1, ATP6V1D, COL5A1, SCAMP3, VTI1B, BECN1, SLC35F2, TGFBRAP1, APP, APLP2, SNX30, ATP6V1E1, ATP6V0C, DNAJC13, STX7, VPS39, KLHL13, TOLLIP, RUFY1, ATP6V1F, ABHD17B, SCAMP4, SNX5, ECE1, ATP6V1H
Column: 41467_2022_33881_MOESM6_ESM.xlsx-Unique_common_proteins_fig2e-Overlapping_proteins
Caption: endosomal states based on the identification of proteins linked with early, late, and recycling endosomes**3**  Supplementary Data 3

Genes (223): PPT1, TGOLN2, LAMTOR2, CHMP3, CCN3, APOE, ZFYVE16, HS6ST2, CHMP2A, ITM2B, PRKCD, GAL, SNX24, LAMP1, STX16, EEA1, PIP4P1, HPSE, STARD3, TVP23C, TMEM185B, RAB7A, GRIPAP1, RAB2A, RABEP1, S100A11, RAB5C, ANXA1, TMEM100, RAB5A, SERPINE2, AKAP12, HGFAC, HBA1, NSF, TMEM184B, CTSV, WASHC5, BORCS7, SGMS2, F2, RUFY3, VTA1, IRS2, SGCE, BORCS8, STX10, BORCS5, SLC35H1, ABHD17A, APOC1, TPD52L2, TLE4, TNFRSF10D, GGA2, LGMN, NAPA, AP1S3, KLF16, EFNB3, PAIP2, ARL13B, ZDHHC2, SNX16, ATP8A1, RAB21, H2AZ2, CLTB, ABCE1, TMEM9B, NPDC1, RHOC, APOC3, YTHDF3, NEFL, CHMP5, HNRNPH3, SLC9B2, TNFRSF10B, COL4A2, TF, TMEM98, PHC2, VOPP1, DNAJB6, NSMCE2, HS6ST1, TNFRSF21, PLEKHM3, RNF11, DRAM2, RAB5B, WDR91, OSTM1, PRTG, RNF122, MAP3K11, NEFM, NEO1, TNC, ALX1, UBL3, C1orf52, SNCG, SLIT2, CA2, SNX29, VAMP3, WDR45B, GOSR1, EPPK1, RPRD2, RPS27A, ADGRE5, SNAP29, ABHD13, SDCBP, CTSB, NKD2, JTB, LAMTOR3, CRIM1, SULT1A3, SLC35F5, C4A, LAMTOR5, CDIP1, LTF, CMTM6, TMEM59, GJA1, TMEM184C, BORCS6, FYN, APOA1, NEU1, ADGRL3, ZDHHC20, ZFP36L2, TSKU, PCSK7, S100A10, TOM1, SNX1, LRP11, ITM2C, ANOS1, RAB2B, CLCN7, RNASET2, GABARAPL1, NAPB, BAG2, HOOK3, TM9SF2, CHMP2B, RAB22A, SPRYD7, FAM234B, RABGEF1, NDFIP2, TNK2, PTK2, CTSL, PIP4P2, F5, FAT1, SLC39A1, GAR1, NYAP1, FSCN1, MFGE8, ANKH, PLP2, VTI1A, SLITRK5, TMEM168, TLE1, DENND11, ADAM9, MREG, SH3D19, RABEP2, CKAP2, SNX9, SNX15, PSAP, FBXO5, TMEM127, STEAP3, HBB, SPNS1, RILPL1, HSPA13, SLC60A2, LAMTOR1, ANPEP, YIPF6, VTN, AP1S1, PEG10, CENPQ, GFRA2, TMEM230, POMP, M6PR, SLC35F6, LSM6, L1CAM, COLEC12, AP1M1, KLF4, PHACTR4, SNX7, MAGEB2, C2CD4C, CMTM7, ZIC2, CD44, RUFY2, TRIM14, ARSK, GAS1
Column: 41467_2022_33881_MOESM6_ESM.xlsx-Unique_common_proteins_fig2e-ENDO-IP_only
Caption: endosomal states based on the identification of proteins linked with early, late, and recycling endosomes**3**  Supplementary Data 3

Genes (165): ATP6V0A2, SRP9, TPBG, PLD1, SPPL2A, BLMH, SYPL1, ALDH16A1, PTPN23, NBR1, SLC12A3, TMEM106B, TOM1L1, ITFG1, HFE, SLC12A4, VLDLR, DTNBP1, WASHC4, ARL8A, DAP, PFKFB2, MAP4K3, TRMT6, WDR7, VPS8, TMEM63A, PIK3CB, DDX20, EDIL3, EHD1, BLOC1S1, LTN1, LNPEP, SNX27, ARF4, PDE8B, UVRAG, HPS6, PEX19, NEMF, GEMIN4, RAB34, FTH1, PPP1R21, ATG9A, PLEKHA1, GDAP2, MON1B, HOMER3, SLC12A6, ACTR10, GEMIN2, GATD1, SMN1, BLOC1S4, MTOR, SCYL2, INPP5K, USP8, BORCS5, CCDC85C, SND1, CD320, SMOC1, ZFYVE21, AP3M1, LMBRD1, PKP3, RAB17, PSEN2, HPS3, CHTF8, CLTCL1, ARL3, FAM234B, ATP6V0A4, SORT1, LRP8, BAIAP2L1, CLCN3, TRAPPC6B, WASHC5, LRCH1, NAGPA, ZC3HAV1, FKBP15, TRIM56, RAB11B, TFRC, PIP4P1, LGR4, TAX1BP1, SLC9A6, TNFSF9, STUB1, TMEM106C, AP3S1, DCTN5, ITCH, SFT2D1, TBC1D5, TMEM63B, FAM120B, MYCBP2, DNAJB1, FRRS1, FRYL, AP3B1, DERA, WASHC3, AP3D1, SLC12A9, TPRG1L, CCDC93, SLC11A2, BICD1, PTPN9, RAB11FIP5, DOCK6, ARPIN, TPCN1, RMC1, BORCS7, CCNB1, HDLBP, TMEM50A, LEPROTL1, GEMIN6, PODXL, DCTN4, EHD4, MYOF, RB1CC1, GEMIN8, DENND6A, SORCS2, SEMA4C, BORCS6, LMBRD2, CCZ1, SLC39A11, HSPA8, HPS5, RPTOR, WWP2, GABARAPL2, PACC1, PIK3C3, ABCA2, KMT2C, SREBF1, ATP9A, STK25, LRP1, GYS1, SPAST, BLOC1S5, MITD1, LIX1L, VPS41, MYO5A, MAP1LC3B, MEGF9, BST2
Column: 41467_2022_33881_MOESM6_ESM.xlsx-Unique_common_proteins_fig2e-Ihtzak_2016_Endosome_only
Caption: endosomal states based on the identification of proteins linked with early, late, and recycling endosomes**3**  Supplementary Data 3

Genes (91): GAA, GLA, SLC2A8, LAMP1, RNF13, RRAGC, PZP, NPC2, LAMTOR5, CTSB, LIPA, MAN2B2, NAGA, PIP4P1, PPT2, COL18A1, MNX1, MANBA, DRAM2, TXNRD1, GBA1, GM2A, CTSL, GLB1, STARD3NL, NHLRC3, GGH, MFSD8, STOM, TMEM106B, TMEM175, SMPDL3A, TTYH3, CPVL, MND1, SCARB1, PLA2G15, SMPD1, TCIRG1, SPNS1, GAPDH, RNF10, RRAGA, NPC1, CTSH, MREG, NAAA, PPT1, CTSC, PLBD2, NAGLU, LGMN, HPSE, ACP2, RNF167, SLC15A4, SLC35F6, PLD3, SCARB2, ARSB, AGA, GUSB, DNAJB6, HEXB, A2M, ARSK, RNASET2, HEXA, MAN2B1, FUCA1, CLCN7, CREG1, LAMTOR2, SDCBP, DNASE2, UMAD1, ESF1, TSPAN3, PRCP, SCPEP1, FTH1, ASAH1, SGSH, TPP1, ATP13A2, GALNS, FSAF1, CTSA, CLN5, LAMTOR3, OSTM1
Column: 41467_2022_33881_MOESM7_ESM.xlsx-Enriched_proteins-List_of_the_enriched_proteins_log2_FC_1_0_p-value_0_02
Caption: (Supplementary Fig. 2b) or 8-Plex TMT proteomics (Supplementary Fig. 2c, d and Supplementary Data **4**)  Supplementary Data 4

Genes (40): TPP1, TCIRG1, PLBD2, GLB1, ARSB, CTSC, LAMTOR5, DRAM2, SCARB2, LAMP1, DNASE2, SCPEP1, LAMTOR3, HEXA, CLCN7, PLD3, GBA1, GLA, CTSB, MAN2B1, PRCP, GGH, NAGA, CTSL, RNF167, SPNS1, RNF13, PPT1, CTSA, NPC1, GAA, LIPA, NPC2, RNASET2, LAMTOR2, OSTM1, ACP2, ASAH1, AGA, HEXB
Column: 41467_2022_33881_MOESM7_ESM.xlsx-categorized-Categorized_enriched_proteins_log2_FC_1_0_p-value_0_02
Caption: (Supplementary Fig. 2b) or 8-Plex TMT proteomics (Supplementary Fig. 2c, d and Supplementary Data **4**)  Supplementary Data 4

Genes (20): SDCBP, LAMTOR5, RNASET2, MREG, CTSL, DNAJB6, SLC35F6, CTSB, LAMTOR3, LAMP1, LGMN, HPSE, LAMTOR2, ARSK, CLCN7, SPNS1, PPT1, PIP4P1, OSTM1, DRAM2
Column: 41467_2022_33881_MOESM7_ESM.xlsx-common-Commonly_enriched_proteins_from_EEA1_and_TMEM192_isolates
Caption: (Supplementary Fig. 2b) or 8-Plex TMT proteomics (Supplementary Fig. 2c, d and Supplementary Data **4**)  Supplementary Data 4

Genes (10): WDFY1, AGTRAP, SYNGR2, SNX8, SORT1, SCAMP3, TFRC, DAGLB, SNX2, AP1AR
Column: 41467_2022_33881_MOESM4_ESM.xlsx-Endosomal_proteins-Enriched_endosomal_proteins_for_each_bait_2-fold_enrichment
Caption: of early endosomes directly from cell extracts. First, we adopted a previously reported targeting approach3**1**  Supplementary Data 1

Genes (30): TBC1D5, ATP6V0D1, TFRC, SORT1, SNX2, HPS3, LRP8, STX12, WDFY1, SNX12, VPS45, SYNGR2, IST1, DNAJC13, PI4K2A, IGF2R, SNX4, AP3M1, SNX5, ARL8A, SLC12A9, SNX8, LDLR, TPBG, SCAMP3, AP3S1, DAGLB, STX7, SNX6, ATP9A
Column: 41467_2022_33881_MOESM4_ESM.xlsx-Endosomal_proteins-Unnamed_1
Caption: of early endosomes directly from cell extracts. First, we adopted a previously reported targeting approach3**1**  Supplementary Data 1

Genes (47): STX7, RAB11FIP5, SCAMP3, ECE1, SNX8, VPS18, VPS35, STX12, AGTRAP, WDFY1, AP3S1, SCAMP2, SNX12, CLCN3, IGF2R, SORT1, ATP6V1E1, SNX2, APLP2, SLC60A2, VTI1B, TPBG, RAB4A, ATP6V0D1, ANKRD27, VPS29, SLC12A9, PI4K2A, VPS26A, STX8, LDLR, SNX6, LRP8, VPS45, AP3M1, DAGLB, AP1AR, ATP6V1A, LNPEP, SYNGR2, ATP9A, SLC12A6, SNX3, ATP6V0A1, ABHD17B, SNX4, LMBRD1
Column: 41467_2022_33881_MOESM4_ESM.xlsx-Endosomal_proteins-Unnamed_2
Caption: of early endosomes directly from cell extracts. First, we adopted a previously reported targeting approach3**1**  Supplementary Data 1

Genes (57): LDLR, ATP9A, SLC12A9, SNX2, VPS18, SNX6, STX12, BORCS5, ECE1, SLC12A6, AP1AR, RAB4A, IGF2R, AP3S1, VPS29, WDFY1, ATP6V0D1, SNX12, SNX8, ANKRD27, SCAMP3, STX7, PI4K2A, VTI1B, STAM2, LRP8, RAB11FIP5, DNAJC13, STX8, ATP6V1E1, APLP2, STAM, ATP6V0A1, TBC1D5, VPS45, ANKFY1, SLC60A2, TFRC, ATP6V1B2, SYNGR2, DAGLB, AP3M1, TPBG, HGS, CLCN3, AGTRAP, LMBRD1, SNX4, ABHD17B, VPS26A, SORT1, LNPEP, ATP6V1A, SNX3, VPS35, ARL8A, SCAMP2
Column: 41467_2022_33881_MOESM4_ESM.xlsx-Endosomal_proteins-Unnamed_3
Caption: of early endosomes directly from cell extracts. First, we adopted a previously reported targeting approach3**1**  Supplementary Data 1

Paper: PMC9573879
